Paper: PMC4117722
Source: Rummagene, which extracts columns of genes from supplementary tables. Genes are given as human symbols even where the study used another organism, and not in the table's order.

Column: nihms597763.nxml--Locus_information
Caption: SRL – rs889807, P = 1.2e-8 and TUFM/EIF3C/EIF3CL – rs7498491, P = 2.2e-8, see **Table 1**  Genetic replication results. The first three columns represent locus information of the 25 SNPs that were successfully tested for replication. Columns 4-12 represent the effect size in ms, standard error in ms and P-value of those SNPs in each of the QT-IGC GWAS meta-analysis, in the replication cohort (17,692 samples), and in the joint QT-IGC-replication meta-analysisGeneGenome-wide significant loci in the joint analysis (joint P<5e-8)VCLSRLTUFM/EIF3C/EIF3CLNominal significant loci in replication (replication P<0.05)CAMK2DTNNC1PREPCDH13Loci at P>0.05 in replicationMBHSP90AA1MYO18ARPL27MAP4AMPD3DLSTSPTBN1PRKAR2APABPC1ARNTALDOAEIF3MDBT/AGLFLNBPRKAR1ATUBA8RTN4
Genes (23): ALDOA, AMPD3, ARNT, CAMK2D, CDH13, DLST, EIF3M, FLNB, HSP90AA1, MAP4, MB, MYO18A, PABPC1, PREP, PRKAR1A, PRKAR2A, RPL27, RTN4, SPTBN1, SRL, TNNC1, TUBA8, VCL
